Paper: PMC7672319 (part 3 of 7)
Source: Rummagene, which extracts columns of genes from supplementary tables. Genes are given as human symbols even where the study used another organism, and not in the table's order.

Column: mmc4.xlsx-ApoptosisMSigDB62_ORdeath-GO_REGULATION_OF_CELL_DEATH
Caption: Supplementary Table 4
Genes (1462): CEBPB SMAD4 HSP90AB1 PRKD1 MAP2K4 VIL1 CARD16 GPR75 AREL1 BMP2 TAX1BP1 HBA2 MYBBP1A MOAP1 ICAM1 FGD1 SNAI1 DLG5 DEDD2 DNAJB6 ADAM17 GREM1 FEM1B TNFSF10 C8orf44-SGK3 BOK LGALS14 SRC EPHA7 LAMP3 CIDEC PPP3CC MAPK9 PMAIP1 TNFRSF10A GRIN2A SYCP2 RBCK1 NUAK2 FGG BIRC2 ERP29 STX4 HRAS PRDX5 G6PD SIRT1 IL17A SERPINB9 MTOR FGF8 IFI27 IP6K2 CRH MAL ATF3 BFAR ADAR NOD1 RPS6 PNMA2 KANK2 BDKRB2 TMC8 BIRC6 ATG5 PAX4 TNFRSF4 SORT1 HSPA1A CDK4 APBB2 GSDME AVEN OLFM4 MYDGF MAGED1 FAS NKX2-6 GLO1 CCL19 MUL1 BTC TSC1 PARL CCN1 LCK KCNB1 SOS2 ITSN1 PPP1CA NRBP2 THRA HSP90B1 CDKN2D SNCA TNFAIP3 BMP15 TLE5 PTPN5 BNIP3 PDIA3 BAX TCF7 DEDD ATOH1 STIL NES ILK HTRA2 RPS27A TYRO3 ADAM8 DDIT4 PHLPP1 GPI HSPA1B PPM1F FGF10 MCF2L ARHGEF16 AKT2 SMO JAK3 DDIT3 AGER CASP8 SIN3A IFI6 SERPINB2 MDK CCN5 ARHGEF9 PRAMEF8 SAV1 SIK1 MMP9 NMT1 XBP1 MTCH1 FZD3 VAV3 LPAR1 ACVR1 PIM1 RPS27L MRE11 MPO ZNF205 WRN PTPN2 LEF1 TRIAP1 SERPINF1 SFRP1 MED1 MEIS3 PAK3 SOX2 VPS4B HAX1 PML DNM1L SNAI2 CCN6 YWHAQ ZPR1 FCMR DFFA ANO6 SHQ1 CSF1R RASSF2 SLC39A10 GZMB ZNF346 ADAMTSL4 LMNA ANKRD1 BEX2 THBS1 ZNF304 RIPK3 TXNIP TBK1 UCN SLC9A1 PIN1 FMN2 PRKN BNIP2 CIB1 PRAMEF11 HMGN5 SUPV3L1 COMP SOX9 CD59 FOXL2 RXFP2 SARM1 SOX10 PRAMEF19 NCSTN HRK CHMP4B MARK4 GZMA JUNB GCG ARHGEF3 SRGAP2 RIPK2 CASP3 LEP ROCK1 RHBDD1 IFNG PAWR NAA35 HDAC3 PDCD4 ACKR3 CXCL12 TNFRSF8 PNMA5 DOCK8 NME3 LGALS1 TOP2A PPP1R13B TMBIM6 AGAP2 NAA38 CASP2 ZNF385A PPARD SFN FBXW7 CAT CD274 SKIL EP300 RTN4 KIFAP3 GATA3 TBX3 IRF7 VEGFB KATNB1 SOS1 ZNF622 AGTR2 MAP3K20 ARNT2 GADD45G HYOU1 SIVA1 LYN DNM2 FFAR4 SMAD6 HBB EEF1D NME8 TRAF7 IER3 MTDH MDM4 PSENEN CSRNP3 MAPK7 EN2 PIP KIF14 PLK3 ADM JUND WNT1 SENP1 MTNR1B CLCF1 PRAMEF10 NME5 DYNAP MICAL1 FGA NAT8 LRP5 APC EGFR HBA1 COL4A3 BCL10 NLRC4 PAX2 SYNGAP1 PRNP FN1 LATS1 STAT1 NAIP MMP3 YBX3 WNT9A GFRAL NGFR SLC25A24 MCF2 BCL2 SKI HIGD2A JMY HMOX1 CTNNA1 NHERF1 AIFM2 ACTN1 ATP5IF1 RAPGEF3 EPHB1 ASNS PPP3R1 IGF2R CAMK1D NODAL RILPL1 LGALS3 PSMD10 PSAP UMODL1 FGD4 FGD2 UNC5C APH1A IGF1 MALT1 TFDP1 TRIM24 IL1A PAK5 MAP2K7 FBH1 DCUN1D3 PDCD1 NFKB1 IL12A PPP2R1B ABL1 RPS6KB1 SOD1 PGAP2 DDB1 DNMT3A MYOCD AXIN2 MYD88 CRIPTO SUDS3 GSK3A ZNF16 CHEK2 BCL2L12 CDKN1A YAP1 ALDH1A3 PSMC5 UBB ARHGAP4 ECSCR CCK PPP2R1A NIBAN2 SEMA4D BDNF NANOS3 BAG6 SLC35F6 SERBP1 PPARA AXL IER3IP1 CFL1 HOXA5 RPS3A ALDH1A2 ELL3 TMEM161A STAT3 KDM1A P4HB BMP4 FGFR1 BRAF SOX4 SLC25A5 FIS1 HIF1A USP17L2 CDC34 AURKB NSMF MNAT1 TFAP2A HSH2D PROKR1 PIDD1 SOX7 LHX3 HDAC2 PTEN GRIK2 CDK19 VAV2 LZTS2 PTPA DLX1 CXCR4 PTRH2 DLL1 RABGGTA AIPL1 SOCS3 CARD8 DNAJA1 MAP2K6 NKX3-1 WNT10B APOE TRIM2 TFAP2D FLCN IL2RB G0S2 DHRS2 ZC3H8 PLEKHF1 CD34 PDPK1 PPT1 BCL2L10 VIP IFIT2 AKT1 BMP3 MRTFA DDAH2 CFLAR KCNMA1 TNFRSF6B STAMBP TOPORS RB1CC1 OPA1 MPZ BCL2A1 AURKA NR4A3 HRG KLRK1 ITPKB NEUROD1 LAMTOR5 RPS6KA3 PPID AAMDC REST ARL6IP1 MEF2C BIRC7 C5AR1 NOD2 CX3CR1 TRIO CBL EGLN3 BECN1 FAM162A CSNK2A1 EGR3 SHH TRADD ELK1 RAD18 PIK3R1 HEY2 PRKRA TFAP2B PM20D1 SORL1 ROBO1 ACER2 PHLDA3 NCKAP1L DRAXIN EPCAM PALB2 AGT ARHGDIA EDN1 CSF2 PRAMEF17 ALK ANKRD2 PSEN2 GDF1 TBX1 PYCR1 RAPSN ING1 ARHGEF12 EIF2AK2 TP53BP2 SLC25A4 CCN2 CARD6 CCL21 COA8 IGFBP3 RAPGEF2 PRAMEF12 DDX20 CCL3 NSMAF DAP ZMAT3 FHL2 ID1 HAND2 CDC42 NTSR1 TMBIM4 NOG PROK2 UNC5B UBE2B RACK1 EEF2K GLS2 CREBBP MAP3K12 S100A8 GDF10 HSPA9 CEACAM5 TLR3 GDF3 BCLAF1 PLAUR ATM B4GALT1 IDO1 PTPN1 NEFL GABRB3 ACIN1 GOLPH3 IKBKG PNMA3 DAPK3 PRAMEF25 YWHAG NOTCH1 CTSB EEF1E1 LTA SIAH2 HIGD1A NTF3 CAMK2D CPEB4 NME2 TNFRSF25 MITF SIRT2 FNIP1 KCNJ1 TRAF6 CASP8AP2 CD40LG PARK7 RARB PPIF ATF5 MSTN ZSWIM2 RASGRF2 TNF SFRP4 EGR1 DAXX CLN8 ZBTB16 UBD RSL1D1 SQSTM1 ANKRD13C ING2 ACAA2 TMEM109 TXNDC12 RBM10 ZFAND6 BMP5 FOXP1 MCL1 KIT STK17A PRKCD PIH1D1 TRIM32 NPC1 GPER1 NCK2 SIRT5 CTSC FOXO3 APIP LILRB1 REL TNFRSF14 PLCG2 IFT57 PYDC1 RORC MPV17L IHH BIRC5 TWIST2 CARD18 DAB2IP BCL2L11 KLF4 PTGS2 RNF34 BTBD10 DIP2A ACTN4 DAPK2 JAK2 TMF1 PRAME VDR CAST NLRP12 ASCL1 ING5 IL20RA IL19 LHX4 ALOX12 HEBP2 ERCC3 MYCN CTH ANGPT1 CYLD STAR TNIP2 THOC6 PRMT2 PROP1 LGALS9 FABP1 NFKBIA PHB1 ITM2C INCA1 NPAS2 TRIM35 CFDP1 API5 PRAMEF5 RPS6KA1 GDF2 PDGFRB TP53AIP1 PRKCH SOD2 ALX4 SMAD3 NEURL1 TFAP4 MET BLK VDAC2 KDM2B LGMN CREB3 ADIPOQ WNT3A INHBE BAG1 NCOA1 CYP1B1 TP73 PLAGL2 PLAC8 TAF9 HMGB1 EN1 STEAP3 GDNF FLT3LG GRID2 ITGAV TRPM2 GCLC TGM2 TRIM13 NR4A2 RRM2B LIG4 TBX5 SYCE3 INHA MAGEA3 FOXO1 CDK1 AVP GIMAP8 CCL5 SPHK2 ANXA4 TNFAIP8 RHOB CD27 PCSK9 KLRC4-KLRK1 TIAM2 CLDN7 SCG2 IVNS1ABP MIEN1 SRA1 AIFM1 ADNP INHBC TNFRSF10D MIF CLU EGLN2 RAG1 GPAM HTT WNT5A PACRG ADA TRAF5 NTRK1 TPD52L1 IRS2 TSPO IL6ST SIX4 PDCD5 BTG2 IL6 PAX7 ARAF TNFSF18 GADD45B LCMT1 NFKBID GLI3 TEX11 RASA1 ADCYAP1R1 LEFTY2 STK26 PIM2 MGMT SFPQ IL4 PHB2 SP100 CRYAB MLLT11 CDKN1B SIAH1 FXN EDNRA HCAR2 GABRB2 CARD9 PRAMEF2 CCN4 GCLM GAS6 RPS3 TTPA RFFL C1QBP FGF4 CYSLTR2 PXT1 DAB2 DAD1 PIK3CA ADNP2 DBH ADCY10 CASP6 NLRP1 KRAS CSF3 PSEN1 GPLD1 HPN FYN F3 CITED2 NFATC4 LEFTY1 ING4 UTP11 PLA2G4A ITGA6 TNFRSF18 CARD14 PINK1 NAE1 ASIC2 URI1 NOC2L PAFAH2 CHL1 BMP8B HDAC6 IMPACT AR GRIK5 ING3 SERPINB13 PTTG1IP DHCR24 INHBA CASP10 PIK3CG TNFSF12 FASLG MAP3K5 HNRNPK CDKN2A SIGMAR1 PTN CREB3L1 EPOR IFIT3 CAMK2A YWHAB FIGNL1 GAL LGALS13 CASP9 PDIA2 HIPK3 MT3 RABGGTB CTNNB1 NR2E1 DELE1 NF1 PELI3 LRP6 MFF RBM5 GRM4 RPS6KA2 TMEM102 ACTN2 RAMP2 ARHGEF2 PSMG2 SET SPRY2 ZC3H12A SPHK1 AMIGO2 NRG1 ATF4 PRAMEF20 LRRK2 FOXC1 HCK IL10 NOX4 SGK1 SOX8 AZU1 INPP5D PROC MSH2 TNFRSF21 CIDEB NOTCH2 PA2G4 IGF1R BRMS1 PICALM PRKDC NPY5R ACSL5 PSME3 ARHGEF17 NUPR1 RAC1 SAP18 LIFR POU4F1 IL13 CCR7 FOSL1 PLEKHG5 UBE2V2 ITGB1 TMEM259 DEPTOR ARRB2 BTG1 PYCARD IRAK1 NDUFS3 GDF9 SLC46A2 DYNLL2 RIPK1 BNIP3L ANP32B TOX3 NACC2 ARL6IP5 DAPK1 BID CD38 ACTN3 USP47 NTF4 CTNNBL1 ERBB3 NKX3-2 DYNLL1 IKBKB PRKAA1 BTK TGFB2 TAF9B TNFRSF1A CAV1 NAA16 TP53 P2RX1 ANGPTL4 FLT4 ALX3 PLA2G6 RRN3 TNFRSF11B SIX1 TIGAR RXRA RARG WNT16 KLF11 CD74 EIF2S1 CHD8 UBA52 DUSP6 PCP4 GADD45A POU3F3 TSC22D3 TRAF2 FOXB1 PDK4 SERINC3 NLE1 MAP3K9 YWHAZ WWOX FAIM2 FADD PPARGC1A OBSCN STXBP1 TRAF3 CLEC5A UNG PCID2 PTPRZ1 CDK5R1 CAPN10 ARHGEF18 APAF1 UCP2 CHGA ARF4 STK4 AATF BMP1 LGALS16 DCPS IRF5 TIMP3 IKZF3 FCER1G DLC1 TRAF4 PRKAA2 FLT3 SEMA5A CX3CL1 ISL1 BMF LIMS2 MAP2K5 ENDOG CTLA4 PHLDA1 INSL6 TIAM1 EEF1A2 GAS1 LTBR PLEKHG2 MNDA ZFPM2 GDF7 EYA1 ZNF268 NME4 PTK2 OGG1 DIABLO ARRB1 PPP5C GDF6 SLC11A2 CLIP3 CRYBA1 GATA1 BCL2L2 LATS2 ARHGAP10 NKX2-5 AGR2 NDNF TXN GATA6 SLC40A1 MERTK RETREG1 ETS1 XRCC2 PRAMEF7 PRDX2 PERP GABRA5 TNFRSF12A CASP1 E2F1 CYCS HMGB2 RRAGA ARHGEF11 CRLF1 ARHGEF6 POR MAP4K4 VAV1 AIMP2 HMGA2 CASP12 BARD1 GSTP1 TMEM219 NME1 DNAJC3 FLNA NACA BCL11B ROBO4 BMP6 ADORA1 PKHD1 WNT11 BAG3 HERPUD1 SOCS2 MTCH2 CCAR2 AQP1 HSPE1 HTR2B EPO MADD GPR37L1 HTATIP2 NLRP2 TGFB1 AARS1 OSM PRKCI OXR1 IL11 HSPB1 CDK5 PRODH ADCYAP1 HNF1B GDF5 GRINA CHM DDX3X TEK PARP16 OGT NTRK2 OSR1 ITGA5 ALKBH1 TRAF1 BCL2L13 BIN1 PTGIS BIRC3 NOS1AP CALR RRAS2 WT1 GRK5 CD3E CIDEA AKT1S1 RET CERKL UBE2M HIP1 TNFRSF9 TNFSF15 GLI2 MYC NCK1 PRKCQ MUC1 BAK1 OSGIN1 CARD10 AMBRA1 FRZB PRAMEF22 RELA CHMP2A ITGB3BP PIM3 NGEF GSK3B NONO NQO1 ZC3HC1 ESR1 SFRP2 MAD2L1 ST6GAL1 NRP1 ID3 PRELID1 TXNDC5 ABR SLK STAT5B WFS1 PDX1 SERPINE1 ADAMTS20 MAP3K10 MYO18A UBQLN1 TCP1 DUS2 IL31RA BAG5 RBM25 CD40 TIMP1 PRAMEF4 TP53I3 CNTF PIAS4 VNN1 TFPT BIK STK3 DNAJA3 GDF15 TNFSF14 ZNF420 TPT1 SNCB CAPN3 TERF1 FAF1 SIRT4 CTTN ADRB2 ERBB4 NPM1 KNG1 MNT INS PTH MECOM VHL NLRP3 ATG7 ANXA1 TNFRSF1B NGF AIF1 TGFB3 LTK NOX1 PLK1 PRKCG CACNA1A PPARG PHIP NTRK3 ECT2 KCNK2 ERCC5 HMGCR NFE2L2 TWIST1 TGFBR1 HP BCL6 SRPX SGK2 NAA15 BBC3 GPR37 FAIM PRAMEF9 PCGF2 SELENOS NUCLEOLIN ITCH NOS3 SKP2 PRAMEF15 BCL3 LTF PRAMEF1 MSX2 UBC HIPK2 IL12B BCL2L1 GDF11 ZNF830 NOS1 MAPK8 BMPR1B CD44 SH3RF1 F2R CASP5 GHRL COL2A1 NOL3 DNAJC5 TP63 DCC SAP30BP NLRP2B EDNRB CORO1A PEA15 FGF2 FAP NDRG1 PDCD2 TCF7L2 HDAC7 TRIM39 RARA CD248 BCL2L14 FOXC2 NOA1 MAEA HCLS1 BNIP1 DHODH GSN IL1B RGN BRCA1 RNPS1 NDUFA13 TNFRSF10B PAX8 ITGA1 HGF HSPD1 BCAR1 BAG4 PDCD10 AKAP13 ALB GRIN1 BMP8A KDR HSPA5 FGD3 ESR2 TNFRSF11A SPDEF MELK XDH HS1BP3 TMBIM1 HYAL2 S100B BCAP31 KLHL20 DUSP1 PRLR JUN GNRH1 TP53INP1 SMPD1 STRADB RGCC FBXO10 XIAP CREB1 ACVR1C CRYAA KRIT1 CCL2 SRPK2 PAK2 BEX3 ANGPT4 PRKCZ SDF2L1 ACTC1 INSL3 BMP7 CLN3 KALRN KRT18 BMP10 FGFR2 WNT4 HSPH1 PTK2B IFNB1 WNK3 FGB MAPK8IP1 SGK3 FRS2 YWHAH GPRASP3 MDM2 NUP62 TRAP1 PRKCA PSMC1 SCRIB TERT HDAC1 POU3F4 RAD9A BAD TIA1 CRADD ATAD3A ZMYND11 P2RX7 APH1B GPX1 PF4 PRAMEF6 LRP1 ATF2 STK40 DPEP1 SYVN1 APOH FGF21 S100A9 IL7 CTSH SCIN FOXE3 ANXA5 PPP1R15A MAEL NET1 SRSF6 SLIT2 RAF1 TLE1 PDE3A IL2 CCR2 CABIN1 KITLG ARHGEF4 LDHA SCRT2 HDAC4 MSX1 BARHL1 CNTFR VSTM2L FKBP8 WNT7A CITED1 CHST11 YWHAE PDCD6 ARHGEF7 CNR1 PTGFR EIF2AK3 SETX SDIM1 MAP3K11 ZNF746 PNMA1 CARD11 MECP2 PRDX3 CD3G NR1H4 IGBP1 SCX APBB1 VCP INHBB RELT CHMP4A CIAPIN1 CXCR3 CBX4 STK17B CASP7 VEGFA SOX11 TNFRSF10C COL18A1 AKR1C3 PLK2 SON AHI1 CASP4

Column: mmc4.xlsx-ApoptosisMSigDB62_ORdeath-GO_REGULATION_OF_CYSTEINE_TYPE_ENDOPEPTIDASE_ACTIVITY_INVOLVED_IN_APOPTOTIC_SIGNALING_PATHWAY
Caption: Supplementary Table 4
Genes (22): FAS RIPK1 TRAF2 TNFSF10 HTRA2 FASLG PIH1D1 TFAP4 LGALS9 CASP8 NLE1 FADD SMAD3 TRADD PARK7 JAK2 GSN TNFRSF10A TNFRSF10B BAX PLAUR MMP9

Column: mmc4.xlsx-ApoptosisMSigDB62_ORdeath-GO_REGULATION_OF_ENDOPLASMIC_RETICULUM_STRESS_INDUCED_INTRINSIC_APOPTOTIC_SIGNALING_PATHWAY
Caption: Supplementary Table 4
Genes (30): PTPN2 SERINC3 GRINA BBC3 HERPUD1 TMBIM6 HYOU1 TXNDC12 NCK2 SYVN1 PTPN1 EIF2AK3 PRKN CREB3 DDIT3 PMAIP1 SELENOS MAGEA3 BCL2L11 LRRK2 PDX1 NCK1 HSPA1A XBP1 WFS1 ERP29 CREB3L1 PARK7 SIRT1 OPA1

Column: mmc4.xlsx-ApoptosisMSigDB62_ORdeath-GO_REGULATION_OF_ENDOTHELIAL_CELL_APOPTOTIC_PROCESS
Caption: Supplementary Table 4
Genes (42): IL11 BMP4 IL13 PRKCI GAS6 THBS1 FGF21 AGER ANGPTL4 AKR1C3 SCG2 CD40 ANGPT1 ECSCR KDR TNFAIP3 IL10 RGCC SERPINE1 ABL1 IL4 CD248 RAMP2 COL18A1 FASLG KRIT1 BRAF FGB FGG TEK ANO6 MAPK7 ICAM1 TNIP2 GPER1 CD40LG XBP1 FGA NDNF SEMA5A NFE2L2 GATA3

Column: mmc4.xlsx-ApoptosisMSigDB62_ORdeath-GO_REGULATION_OF_EPITHELIAL_CELL_APOPTOTIC_PROCESS
Caption: Supplementary Table 4
Genes (59): SORT1 BRAF ABL1 NEUROD1 RAMP2 IGF1 GATA3 TCF7L2 ECSCR ANO6 FGB FGF21 FGG TNFAIP3 THBS1 IL13 CD40 SFRP4 MAPK7 IL6 PPARGC1A PIAS4 AGER SERPINE1 PRKCI CAPN10 CAST TNIP2 NDNF SEMA5A KDR BMP4 MTOR FASLG IL4 ANGPT1 RGCC TEK WFS1 NFE2L2 FGA SCG2 EIF2S1 CD248 AKR1C3 ANGPTL4 XBP1 SERPINB13 IL11 ICAM1 GAS6 CD40LG GSN COL18A1 KRIT1 TIA1 GPER1 IL10 PDX1

Column: mmc4.xlsx-ApoptosisMSigDB62_ORdeath-GO_REGULATION_OF_EXTRINSIC_APOPTOTIC_SIGNALING_PATHWAY
Caption: Supplementary Table 4
Genes (153): PEA15 MAL BMP5 DAPK1 RFFL MAPK7 TERT STRADB MAP2K5 HTT SRC DEPTOR ITGA6 G0S2 NRG1 CAV1 AR AGTR2 HGF BCL2L14 HMGB2 TNFRSF10A FEM1B PPP2R1A GPER1 CX3CR1 CTTN BIRC6 PF4 PELI3 STK4 IL1A SKIL COL2A1 PPP1CA RB1CC1 ACVR1 BMPR1B BCL10 SFRP1 BRCA1 PPP2R1B PMAIP1 AKT1 STK3 PSME3 RELA NOL3 FAS PIDD1 DBH TNF ITGAV FGFR1 PAK2 TNFRSF12A SERPINE1 EYA1 ZMYND11 THBS1 CTNNA1 FGB NRP1 GFRAL IGF1 TRAF1 BCL2L1 ZC3HC1 AGT MADD PYCARD GDNF GCLM MCL1 TGFB2 FADD TMC8 HTRA2 PML PDIA3 CSF2 TNFRSF10B CYLD ACSL5 RIPK1 SCRT2 SP100 IL4 BAX GSTP1 HSPA1A TNFSF10 TIMP3 HSPA1B LTBR FGF10 RPS6KB1 IFI6 TRAF2 HMOX1 NF1 LGALS3 LMNA BCL2 FASLG TGFBR1 IL19 ARHGEF2 CFLAR PARK7 PHIP DEDD2 CX3CL1 SIAH2 YAP1 SFRP2 TNFAIP3 IL1B GPX1 RBCK1 TNFSF12 TCF7L2 ITM2C IL7 DAPK3 SNAI2 ICAM1 FGG ATF3 WWOX TMBIM1 SRPX FYN SH3RF1 PAK5 GCLC GATA1 TRADD BID INHBA CASP8 PTEN RET FAF1 ZSWIM2 FGA RNF34 SCG2 RAF1 HYAL2 NOS3 STX4 UNC5B

Column: mmc4.xlsx-ApoptosisMSigDB62_ORdeath-GO_REGULATION_OF_EXTRINSIC_APOPTOTIC_SIGNALING_PATHWAY_IN_ABSENCE_OF_LIGAND
Caption: Supplementary Table 4
Genes (46): IL7 CX3CL1 NF1 WWOX UNC5B GFRAL EYA1 SRPX COL2A1 IL1A PF4 RIPK1 NRG1 SNAI2 RET BAX HSPA1B FGF10 HTRA2 CX3CR1 INHBA FAS HSPA1A CSF2 IL1B TGFB2 PPP2R1B IFI6 MAPK7 MCL1 AKT1 FGFR1 BCL2L1 CTNNA1 DAPK3 GDNF MAP2K5 BCL2 STRADB PPP1CA ZC3HC1 PPP2R1A GATA1 TERT TNF FYN

Column: mmc4.xlsx-ApoptosisMSigDB62_ORdeath-GO_REGULATION_OF_EXTRINSIC_APOPTOTIC_SIGNALING_PATHWAY_VIA_DEATH_DOMAIN_RECEPTORS
Caption: Supplementary Table 4
Genes (55): TNFRSF10A NF1 RAF1 FADD FGB BRCA1 ARHGEF2 CASP8 HGF TRADD THBS1 TNFRSF10B SFRP2 RNF34 MAL ATF3 TIMP3 SKIL PEA15 RIPK1 SP100 FAF1 BMP5 ICAM1 FAS FASLG HMGB2 TMC8 STK4 TNFAIP3 CFLAR SERPINE1 GPX1 LGALS3 ZSWIM2 RFFL FGG HMOX1 TMBIM1 PARK7 FGA TNFSF10 BMPR1B DAPK1 FEM1B NOS3 MADD STX4 PMAIP1 PIDD1 SCRT2 SFRP1 STK3 TRAF2 PTEN

Column: mmc4.xlsx-ApoptosisMSigDB62_ORdeath-GO_REGULATION_OF_FIBROBLAST_APOPTOTIC_PROCESS
Caption: Supplementary Table 4
Genes (14): STK17B IER3IP1 SFRP1 BCL2L11 TP63 PIK3CG PIK3CA CHD8 STK17A BTG1 GAS6 CFDP1 API5 XRCC2

Column: mmc4.xlsx-ApoptosisMSigDB62_ORdeath-GO_REGULATION_OF_INTRINSIC_APOPTOTIC_SIGNALING_PATHWAY
Caption: Supplementary Table 4
Genes (144): LRRK2 TXNDC12 INS DAPK2 TMEM161A HSPH1 BAD NME5 PLAGL2 PGAP2 CLU ZNF385A MCL1 MMP9 TRAP1 SNAI2 NME8 NCK1 IL20RA ERP29 NFE2L2 RRM2B BID RACK1 BCLAF1 NDUFS3 PRKN USP47 IL19 PTTG1IP XBP1 PIAS4 P4HB PMAIP1 S100A8 PLAUR LCK RPS3 CD74 DDX3X BDKRB2 TAF9B CREB3L1 CXCL12 PPIF TP53 UBB EIF2AK3 TRIAP1 BCL2L11 SFRP2 WFS1 BCL2L2 OPA1 PYCARD GPX1 UBQLN1 NOX1 S100A9 CREB3 SRC BBC3 RIPK3 FBXW7 NACC2 SELENOS SOD1 PARK7 ANKRD2 BCL2L12 NONO HERPUD1 NOC2L HSPB1 PLEKHF1 NHERF1 TPT1 SFPQ YBX3 MAPK7 MAPK8IP1 BAX PARL NOL3 CD44 FIS1 FIGNL1 ARHGEF2 KDM1A MUC1 HTRA2 SIAH1 BCAP31 BCL2L10 CYLD NCK2 NDUFA13 ACKR3 AKT1 IVNS1ABP HIF1A CAV1 TMBIM6 SOD2 PINK1 CDKN2D PDIA2 GCG MIF SERINC3 HSPA1A HNRNPK SYVN1 BCL2 SKIL EPO SNAI1 BMF HYOU1 GRINA PTPN2 PTPN1 NKX3-1 VDAC2 RAD9A DDIT3 BAG5 SIRT1 DNM1L VNN1 TAF9 FBH1 MSX1 BCL2L1 MAGEA3 URI1 ELL3 PRKRA CCAR2 GSDME TRIM32 RRN3 ING2 PDX1

Column: mmc4.xlsx-ApoptosisMSigDB62_ORdeath-GO_REGULATION_OF_INTRINSIC_APOPTOTIC_SIGNALING_PATHWAY_BY_P53_CLASS_MEDIATOR
Caption: Supplementary Table 4
Genes (22): RRN3 ZNF385A MIF CD74 MSX1 SIRT1 ELL3 PRKN RRM2B ING2 BCL2L12 BDKRB2 UBB TAF9 PTTG1IP CD44 TAF9B KDM1A ANKRD2 HNRNPK MUC1 TRIAP1

Column: mmc4.xlsx-ApoptosisMSigDB62_ORdeath-GO_REGULATION_OF_INTRINSIC_APOPTOTIC_SIGNALING_PATHWAY_IN_RESPONSE_TO_DNA_DAMAGE
Caption: Supplementary Table 4
Genes (34): ING2 NACC2 SKIL ZNF385A CDKN2D CCAR2 CXCL12 ELL3 SNAI2 HNRNPK RAD9A TRIAP1 MIF CLU MUC1 BCL2L1 RPS3 BCL2L12 TRIM32 SNAI1 TAF9B CD44 PIAS4 TAF9 TMEM161A TPT1 USP47 KDM1A SIRT1 CD74 SFRP2 ACKR3 PGAP2 FBH1

Column: mmc4.xlsx-ApoptosisMSigDB62_ORdeath-GO_REGULATION_OF_INTRINSIC_APOPTOTIC_SIGNALING_PATHWAY_IN_RESPONSE_TO_DNA_DAMAGE_BY_P53_CLASS_MEDIATOR
Caption: Supplementary Table 4
Genes (14): BCL2L12 SIRT1 ZNF385A CD44 CD74 KDM1A TAF9 MIF TRIAP1 HNRNPK ELL3 MUC1 ING2 TAF9B

Column: mmc4.xlsx-ApoptosisMSigDB62_ORdeath-GO_REGULATION_OF_LEUKOCYTE_APOPTOTIC_PROCESS
Caption: Supplementary Table 4
Genes (79): ADAM8 IRF7 TP53 RAPGEF2 SLC46A2 LGALS16 P2RX7 SIRT1 AXL TGFB2 SELENOS GPAM BIRC7 CXCL12 JAK3 HSH2D HCAR2 LGALS9 PDCD1 CCR7 GAS6 BMP4 WNT5A IL2 ADAM17 DOCK8 LGALS13 CCL21 PTEN SLC39A10 BAX CDKN2A TSC22D3 CD27 NOC2L HIF1A ADA FADD KITLG AURKB LGALS3 TCP1 ST6GAL1 GIMAP8 CD3G FCER1G ANXA1 FNIP1 FOXP1 BCL6 MEF2C LYN CCL5 IL10 PIP MERTK FAS NFKBID CCL19 RORC IRS2 IDO1 NR4A3 CD274 BCL10 PRELID1 BTK RAG1 ZC3H8 HCLS1 RIPK3 BBC3 LGALS14 ITPKB PRKCQ NOD2 CD74 LILRB1 MIF

Column: mmc4.xlsx-ApoptosisMSigDB62_ORdeath-GO_REGULATION_OF_LYMPHOCYTE_APOPTOTIC_PROCESS
Caption: Supplementary Table 4
Genes (54): BCL10 PRKCQ FNIP1 TP53 CCL5 IL10 IL2 BMP4 NOC2L LGALS13 RAG1 FOXP1 PIP IRS2 HIF1A FAS RORC ADA NFKBID BTK PDCD1 SLC39A10 FADD IDO1 CD3G P2RX7 JAK3 ADAM8 BAX TSC22D3 LGALS9 RIPK3 TGFB2 CD274 LGALS16 HSH2D LGALS14 LGALS3 BIRC7 CD27 SLC46A2 PTEN CD74 BBC3 DOCK8 MIF BCL6 ZC3H8 AURKB GIMAP8 PRELID1 WNT5A LYN GPAM

Column: mmc4.xlsx-ApoptosisMSigDB62_ORdeath-GO_REGULATION_OF_MESENCHYMAL_CELL_APOPTOTIC_PROCESS
Caption: Supplementary Table 4
Genes (12): PAX2 POU3F4 BMP7 SOX9 MSX1 MSX2 TBX1 HIF1A GDF5 PAX8 HNF1B SHH

Column: mmc4.xlsx-ApoptosisMSigDB62_ORdeath-GO_REGULATION_OF_MITOCHONDRIAL_MEMBRANE_PERMEABILITY_INVOLVED_IN_APOPTOTIC_PROCESS
Caption: Supplementary Table 4
Genes (22): BCL2L11 PMAIP1 BAX BMF ACAA2 RHOT1 MOAP1 BID RHOT2 NOL3 CAMK2A BLOC1S2 MTCH2 THEM4 RTL10 NAIF1 EYA2 BNIP3L BNIP3 ATF2 BBC3 BAD

Column: mmc4.xlsx-ApoptosisMSigDB62_ORdeath-GO_REGULATION_OF_MITOCHONDRIAL_OUTER_MEMBRANE_PERMEABILIZATION_INVOLVED_IN_APOPTOTIC_SIGNALING_PATHWAY
Caption: Supplementary Table 4
Genes (43): YWHAH GSK3A YWHAQ MAPK8 SFN PPP1R13B TFDP1 PPP3R1 BMF TMEM102 MPV17L TP53BP2 BID YWHAE DYNLL2 YWHAB BAK1 SLC25A5 TP73 YWHAG YWHAZ E2F1 PMAIP1 CASP8 BAD ZNF205 BCL2 NMT1 GZMB DYNLL1 TP53 ATP5IF1 BCL2L11 MUL1 BAX TP63 HSPA1A PPP3CC ACAA2 BBC3 SLC35F6 GSK3B SIVA1

Column: mmc4.xlsx-ApoptosisMSigDB62_ORdeath-GO_REGULATION_OF_MUSCLE_CELL_APOPTOTIC_PROCESS
Caption: Supplementary Table 4
Genes (43): NRG1 BNIP3 LIFR ALOX12 ADCYAP1 HEY2 NACA NOL3 HMGCR ARRB2 JAK2 IL12B PDCD4 GSK3B IGF1 MYOCD SIRT4 LRP6 COA8 LTK HAND2 SFRP2 IFNG ARRB1 RAPGEF3 CAMK2A BAG3 CDKN2A PDPK1 CAV1 PTK2B BMP7 EDN1 SIRT1 IL12A TIGAR ZC3H12A SIRT5 NKX2-5 CAMK2D HMOX1 APOH ILK

Column: mmc4.xlsx-ApoptosisMSigDB62_ORdeath-GO_REGULATION_OF_MYELOID_CELL_APOPTOTIC_PROCESS
Caption: Supplementary Table 4
Genes (24): BCL2 MEF2C CCL5 PTEN EPO CDKN2A ITPKB ANXA1 ADAM17 SIRT1 APOH MIF HCAR2 KITLG IRF7 ST6GAL1 ADIPOQ MAEA FCER1G CLEC5A THRA NOD2 TCP1 SELENOS

Column: mmc4.xlsx-ApoptosisMSigDB62_ORdeath-GO_REGULATION_OF_NECROPTOTIC_PROCESS
Caption: Supplementary Table 4
Genes (11): ARHGEF2 BIRC3 CFLAR RIPK3 CAV1 RBCK1 YBX3 FADD RIPK1 SLC25A4 BIRC2

Column: mmc4.xlsx-ApoptosisMSigDB62_ORdeath-GO_REGULATION_OF_NECROTIC_CELL_DEATH
Caption: Supplementary Table 4
Genes (26): HEBP2 TRAF2 PPIF BIRC2 RPS27A UCN MT3 UBA52 TRADD CASP8 SLC25A4 TSPO ARHGEF2 CAV1 CFLAR RBCK1 RIPK1 UBC YBX3 BIRC3 RIPK3 FADD IL17A OLFM4 NOL3 UBB

Column: mmc4.xlsx-ApoptosisMSigDB62_ORdeath-GO_REGULATION_OF_NEURON_APOPTOTIC_PROCESS
Caption: Supplementary Table 4
Genes (192): TYRO3 GATA3 HSP90AB1 GCLM ESR1 GDF5 POU4F1 ITGA1 MDK OXR1 ILK NRP1 CORO1A TP73 AXL PRDX2 SET EPHA7 HYOU1 BAX HIF1A TFAP2B GCLC TFAP2A G6PD HRAS VEGFB ASCL1 PINK1 SIX1 NGF ITSN1 ADNP ALKBH1 EN1 MAP2K4 NSMF XRCC2 RASA1 AGER KIF14 PTK2B DDIT3 CLN3 PSEN1 EN2 PAK3 AMBRA1 MCL1 CASP9 JAK2 GRIN1 DNAJC5 PIN1 NR4A3 APOE TP63 CITED1 GPX1 KRAS UNC5B VSTM2L PPT1 ERBB3 SIGMAR1 CEBPB CNTF FAIM2 BCL2L1 LGMN NQO1 GFRAL CPEB4 NEFL NTF4 CTNNB1 TOX3 PPARGC1A NES CASP2 BTG2 UBE2M CNTFR ISL1 ANGPT1 FOXO3 KDM2B PRKN SRPK2 MTNR1B PIK3CA PRKCI BBC3 DLX1 TRIM2 GRID2 ATM TP53 WFS1 HIPK2 PCP4 ATF4 PRKCG UBE2V2 SNCB GABRA5 RAPSN CACNA1A FOXB1 NTRK2 JUN CCL3 CDK5R1 FYN EPOR NGFR NF1 CDC34 SOD2 GSK3B MAP2K7 MAP3K12 GRM4 CASP3 BCL2L11 TGFB2 MAP3K11 CDC42 CCL2 GRIK5 LRP1 GPRASP3 NTRK1 GABRB2 ADAM8 FASLG NDNF BDNF PMAIP1 AGAP2 TGFB3 FBXW7 CRLF1 NAE1 BARHL1 DRAXIN SYNGAP1 ESR2 EGLN3 LIG4 CLCF1 BRAF C5AR1 NRBP2 GRIK2 MECP2 SOD1 CDK5 AARS1 NAIP NONO BCL2 GPI RETREG1 EGLN2 STAR SNCA SIX4 HDAC4 TFAP2D ROCK1 AIFM1 NTF3 ZPR1 PAWR STAMBP PARK7 STXBP1 FGF8 ATF2 NR4A2 GDNF GABRB3 AKT1S1 CHL1 KCNB1 F2R HMOX1 MT3 MEF2C PCSK9 MSH2

Column: mmc4.xlsx-ApoptosisMSigDB62_ORdeath-GO_REGULATION_OF_OXIDATIVE_STRESS_INDUCED_INTRINSIC_APOPTOTIC_SIGNALING_PATHWAY
Caption: Supplementary Table 4
Genes (29): SOD1 UBQLN1 HSPH1 SOD2 MAPK7 SIRT1 PRKN SFPQ NOL3 NME5 NFE2L2 INS HIF1A PINK1 MCL1 NONO HTRA2 NOX1 VNN1 TRAP1 P4HB FBXW7 BAG5 PDIA2 AKT1 GPX1 PARK7 HSPB1 NME8

Column: mmc4.xlsx-ApoptosisMSigDB62_ORdeath-GO_REGULATION_OF_PROTEIN_INSERTION_INTO_MITOCHONDRIAL_MEMBRANE_INVOLVED_IN_APOPTOTIC_SIGNALING_PATHWAY
Caption: Supplementary Table 4
Genes (29): DYNLL1 TP53BP2 BBC3 PPP1R13B YWHAH BID YWHAB E2F1 DYNLL2 NMT1 TP63 TP53 BCL2 SFN PPP3R1 BCL2L11 TFDP1 MAPK8 GZMB YWHAE TP73 YWHAG BAD BMF PMAIP1 YWHAZ PPP3CC YWHAQ CASP8

Column: mmc4.xlsx-ApoptosisMSigDB62_ORdeath-GO_REGULATION_OF_RELEASE_OF_CYTOCHROME_C_FROM_MITOCHONDRIA
Caption: Supplementary Table 4
Genes (44): AKT1 MLLT11 HGF MFF DNM1L PRELID1 BAX BID IGF1 BCL2L11 PARL LMNA PINK1 MOAP1 MMP9 PSMD10 PLA2G6 COA8 ARRB2 PDCD5 TNFSF10 PMAIP1 HRK GPER1 AVP BBC3 BMF GPX1 PLAUR TP53 TRIAP1 PRKN OPA1 FXN PYCARD NOL3 BIK PPIF BAK1 FAM162A CIDEB BNIP3 BAD BCL2L1

Column: mmc4.xlsx-ApoptosisMSigDB62_ORdeath-GO_REGULATION_OF_SMOOTH_MUSCLE_CELL_APOPTOTIC_PROCESS
Caption: Supplementary Table 4
Genes (14): GSK3B SIRT1 PDCD4 EDN1 IFNG ARRB2 COA8 IGF1 APOH IL12B IL12A CDKN2A ARRB1 LRP6

Column: mmc4.xlsx-ApoptosisMSigDB62_ORdeath-GO_REGULATION_OF_STRIATED_MUSCLE_CELL_APOPTOTIC_PROCESS
Caption: Supplementary Table 4
Genes (22): RAPGEF3 NKX2-5 LTK HMGCR TIGAR NRG1 SFRP2 ILK MYOCD BNIP3 JAK2 BMP7 HAND2 SIRT4 SIRT5 CAMK2D NACA PDPK1 BAG3 NOL3 HEY2 CAMK2A

Column: mmc4.xlsx-ApoptosisMSigDB62_ORdeath-GO_REGULATION_OF_T_CELL_APOPTOTIC_PROCESS
Caption: Supplementary Table 4
Genes (33): ADAM8 RAG1 HIF1A TGFB2 PRKCQ SLC46A2 DOCK8 GPAM RORC RIPK3 ADA GIMAP8 ZC3H8 BBC3 LGALS9 WNT5A LGALS16 LGALS13 LGALS14 CCL5 CD27 IDO1 TSC22D3 NFKBID JAK3 PIP FADD BMP4 TP53 LGALS3 PDCD1 CD274 PRELID1

Column: mmc4.xlsx-ApoptosisMSigDB62_ORdeath-GO_REGULATION_OF_THYMOCYTE_APOPTOTIC_PROCESS
Caption: Supplementary Table 4
Genes (12): TP53 ADAM8 NFKBID RAG1 JAK3 BBC3 HIF1A WNT5A ADA RORC BMP4 ZC3H8

Column: mmc4.xlsx-ApoptosisMSigDB62_ORdeath-GO_RELEASE_OF_CYTOCHROME_C_FROM_MITOCHONDRIA
Caption: Supplementary Table 4
Genes (21): SFN BCL2A1 BID BAD CCK BCL2 PMAIP1 JUN TIMM50 CLU BBC3 MFF BAX FIS1 GGCT DNM1L IFI6 SOD2 BAK1 BCL2L1 MAPK9

Column: mmc4.xlsx-ApoptosisMSigDB62_ORdeath-GO_T_CELL_APOPTOTIC_PROCESS
Caption: Supplementary Table 4
Genes (15): DFFA IL2RA RIPK1 FAS BCL10 FASLG DNAJA3 GLI3 BCL2L11 BAK1 CLC SIVA1 BAX RPS6 AKT1
